Paper: PMC10239467
Gene lists read by software from the paper's tables and supplementary files (Rummagene). Names were converted to human gene symbols, whatever the organism studied; row order is not kept.

Column: 41598_2023_35950_MOESM5_ESM.xlsx-Ark1-IP6K2_upregulated_EnzavsDMSO_ENSG; 41598_2023_35950_MOESM5_ESM.xlsx-Ark1-IP6K2_upregulated_EnzavsDMSO_NAME
Caption: (WT), C4_scc_IP6K2_3, and C4_scc_XPO4_2 cell lines. Only significantly enriched/depleted signatures are shown (FDR < 0.0**5**)  Supplementary Information 5
Genes (46): JAKMIP1, CFAP69, ULBP1, FGF13, SEL1L3, GRPEL2, GATA2, STC2, KCNG1, SLC1A4, IGFBP3, ASNS, ENTREP2, CSTA, EPHX1, FAM219B, GLYATL2, CD55, NUPR1, TRIB3, IFRD1, CEBPB, SLC31A1, MTERF4, HSD11B2, MME, IGSF21, SAMD11, SLC7A5, DDIT4, SLC7A11, SLC25A36, AIDA, NQO1, ST3GAL1, TUBE1, HINT3, PDE2A, PMAIP1, PSPH, EML6, DDIT3, TTC39B, CHAC1, ABCG1, CA12

Column: 41598_2023_35950_MOESM5_ESM.xlsx-Ark1-IP6K2_downregulated_EnzavsDMSO_ENSG; 41598_2023_35950_MOESM5_ESM.xlsx-Ark1-IP6K2_downregulated_EnzavsDMSO_NAME
Caption: (WT), C4_scc_IP6K2_3, and C4_scc_XPO4_2 cell lines. Only significantly enriched/depleted signatures are shown (FDR < 0.0**5**)  Supplementary Information 5
Genes (40): ZNF385B, BCAP29, FYRD1, EXTL2, AKAP13, NKX3-1, BCAS1, RPS6KA3, RHOU, CRELD2, NRIP1, RDH11, EFCAB12, CCDC141, JAG1, RBMXL1, BAG1, ADI1, TWNK, ALCAM, MYCBP2, FAM110B, CADM1, FUS, IGF1, FDFT1, ANKRD37, CRNKL1, NARF, NCAPD3, DDX3X, AGTRAP, HSPA5, MAP4K5, C17orf58, ELL2, ZNF318, CADM2, MTMR9, PDIA3

Column: 41598_2023_35950_MOESM5_ESM.xlsx-Ark1-XPO4_upregulated_EnzavsDMSO_ENSG; 41598_2023_35950_MOESM5_ESM.xlsx-Ark1-XPO4_upregulated_EnzavsDMSO_NAME
Caption: (WT), C4_scc_IP6K2_3, and C4_scc_XPO4_2 cell lines. Only significantly enriched/depleted signatures are shown (FDR < 0.0**5**)  Supplementary Information 5
Genes (27): HOXB9, VGLL4, HRK, NQO1, JAKMIP1, EFNA5, DGKH, OGFRL1, KCNG1, SERINC2, ZIC2, WDR47, HLA-E, ADRA2C, CD55, SLC16A1, RTN4RL1, LAMA3, NPC1, FOXQ1, ST3GAL1, TUBA4A, CRIP2, FGF13, CAMK1D, RNF144B, SEMA3C

Column: 41598_2023_35950_MOESM5_ESM.xlsx-Ark1-XPO4_downregulated_EnzavsDMSO_ENSG
Caption: (WT), C4_scc_IP6K2_3, and C4_scc_XPO4_2 cell lines. Only significantly enriched/depleted signatures are shown (FDR < 0.0**5**)  Supplementary Information 5
Genes (36): KIF15, EFCAB12, ALCAM, GREB1, FDFT1, CDCA3, RDH11, RPS6KA3, RHOU, NNMT, NCAPD3, CALR, LRP2BP, SLC2A12, CRELD2, SAMD13, RRM2, AR, FAM107B, HSPA5, GLRX2, GLUD1, NKX3-1, ESCO2, LNPEP, NPNT, ACAT2, NCAM2, PPP3CA, ADI1, FAM111B, PTRHD1, METAP1D, ASF1B, PLPP5, HSP90B1

Column: 41598_2023_35950_MOESM5_ESM.xlsx-Ark1-XPO4_downregulated_EnzavsDMSO_NAME
Caption: (WT), C4_scc_IP6K2_3, and C4_scc_XPO4_2 cell lines. Only significantly enriched/depleted signatures are shown (FDR < 0.0**5**)  Supplementary Information 5
Genes (37): NNMT, PPP3CA, HSPA5, RPS6KA3, CDCA3, GLRX2, NKX3-1, RRM2, AR, NCAPD3, CALR, ACAT2, LNPEP, PLPP5, FAM111B, METAP1D, LRP2BP, CRELD2, GLUD1, ADI1, NPNT, EFCAB12, RHOU, HSP90B1, ESCO2, KIF15, FDFT1, PTRHD1, NOX5, ASF1B, NCAM2, ALCAM, GREB1, RDH11, FAM107B, SLC2A12, SAMD13

Column: 41598_2023_Article_35950.pdf-1-Unnamed_2
Genes (11): SMS, PRKAB1, ZNF585B, XPO4, DRG1, LMO7, FRYL, E2F4, FKBP5, RP2, IP6K2

Column: 41598_2023_Article_35950.pdf-1-Unnamed_5
Genes (14): IP6K2, XPO4, BCL2L13, PRKAB1, SMS, KDM6A, RP2, DRG1, ZNF585B, FKBP5, ZNF268, CEP135, E2F4, FRYL

Column: 41598_2023_Article_35950.pdf-2-LMO7
Genes (5): RP2, ARHGAP11B, PRKAB1, FRYL, ZNF585B

Column: 41598_2023_Article_35950.pdf-2-NCOA2
Genes (8): FRYL, ZNF585B, SMPD2, TCEA2, ZNF268, ARHGAP11B, FKBP5, RP2

Column: 41598_2023_35950_MOESM6_ESM.pdf-2-Unnamed_0
Caption: C4_Cas9 cell line, which stably expressed Cas9 as validated by Western blotting (Supplementary Fig. **S1**)  Supplementary Information 6
Genes (13): NCOA2, XPO4, SMPD2, SMS, ZNF585B, ZNF268, RP2, ARHGAP11B, FKBP5, PRKAB1, FRYL, TCEA2, LMO7

Column: 41598_2023_35950_MOESM6_ESM.pdf-3-Gene
Caption: C4_Cas9 cell line, which stably expressed Cas9 as validated by Western blotting (Supplementary Fig. **S1**)  Supplementary Information 6
Genes (16): FKBP5, CEP135, KDM6A, RP2, SMS, ARHGAP11B, E2F4, NCOA2, LMO7, IP6K2, DRG1, BCL2L13, PRKAB1, ZNF268, FRYL, XPO4

Column: 41598_2023_35950_MOESM6_ESM.pdf-5-Gene
Caption: C4_Cas9 cell line, which stably expressed Cas9 as validated by Western blotting (Supplementary Fig. **S1**)  Supplementary Information 6
Genes (13): ARHGAP11B, NCOA2, LMO7, FKBP5, KDM6A, DRG1, XPO4, BCL2L13, ZNF268, E2F4, IP6K2, CEP135, SMS

Column: 41598_2023_35950_MOESM6_ESM.pdf-6-Unnamed_0
Caption: C4_Cas9 cell line, which stably expressed Cas9 as validated by Western blotting (Supplementary Fig. **S1**)  Supplementary Information 6
Genes (8): RP2, TCEA2, UBC, SMPD2, PRKAB1, GAPDH, FRYL, ZNF585B
